Paper: PMC12337387
Gene lists read by software from the paper's tables and supplementary files (Rummagene). Names were converted to human gene symbols, whatever the organism studied; row order is not kept.

Column: 40104_2025_Article_1245.nxml-Table_1-Gene
Genes (6): SYNE3 R3HDM1 SHROOM2 CYGB ZRANB3 LTBP2

Column: 40104_2025_1245_MOESM1_ESM.xlsx-Supplementary_Table_S12-Unnamed_1
Genes (419): RPS6KA3 POLA1 TOP2B BABAM2 ATP6V0A2 VMP1 CAPN14 SNX33 SPON1 MORC2 LINGO1 CD151 ARL3 TMEM184A STXBP5 SLIT3 FOXN3 GSTO2 LRRTM3 CYP11A1 ADAM12 CAMK1D NEBL SMOC2 ANKLE1 BIN3 ADAMTS3 SYNGR1 PCGF6 NCBP2 EVC RCAN2 KCNC2 PPM1B UTP25 EIF4E2 KRT6A RGS5 COL20A1 MCUB HYDIN NADK MTFR1 PCBD1 CCDC18 TEC STK31 CA10 TMEM178B EVL OTUD6A MRPS9 BRSK1 ZFYVE19 ROR1 STOML1 PELI2 UBE4B IL1RAPL1 RBKS PLS3 SDK1 PPP1CB SCG5 DCT ZNHIT3 KIAA1217 ADAMTS9 ATP8A1 NEK6 SFXN3 LRPPRC MED12 DGAT2 PTPRU TAF5 KRT5 SAAL1 MYO1D RBPJ DCAF13 GSKIP PDLIM5 GPSM1 SCNN1D TCF7L2 SLC16A7 LOXL4 BBOF1 JAM3 RBFA AK7 GPX3 OFD1 PSMD1 KCTD1 TENM2 AMBRA1 CEMIP ABHD8 BPIFB3 EXT1 ACVR1 PHLDB1 CADPS2 TANC2 BCL7A KCNIP1 KIRREL3 MYOM1 MGP BMPER GRIA4 CSMD3 YIPF7 SHROOM2 NPHS2 PTPRM SLIT1 TPPP3 WWTR1 EHD3 SMG1 BEND5 GMPR2 HS2ST1 CNNM2 PDE7A CTNNA3 GABRG3 GALNTL6 CHL1 OPCML ARHGAP6 PACS2 GGT5 LTBP2 CASD1 THOC2 R3HCC1L UNC79 FBXO48 CYGB NT5DC1 EPHA8 TOR3A NICOL1 APLF SMPD4 FARS2 RFTN1 DENND5B CLINT1 ANXA11 NOS2 NCOA2 PLA2G7 LDB2 CPA1 TSPAN18 ZNF644 TMEM14A NCAPD3 GPR158 TAF4B DGKG GLRX5 HHAT SCAPER PFKM VTI1A STRA6 PARD3B AMFR MARCHF11 NTSR1 BCL2L13 PNPLA7 OSBPL3 MIER1 CPNE1 AKAP6 RPIA NF1 CDHR1 BAP1 BUD23 SOX6 CMSS1 B3GAT1 ADAM22 FNDC3B WBP1L EML1 PTPRN2 HMG20A PAPPA2 BEGAIN FMNL1 MGA GRM4 CACHD1 PTPRO KMT2C SLMAP GALNT11 MIPOL1 BORCS7 VCPIP1 DPH6 SYNE3 TMEM117 RIMS2 TTC28 XXYLT1 ARHGAP5 LRBA DEPTOR PLD5 LTBP1 ATF7IP FGD4 ALDH6A1 STAU2 ASPNAT SPG7 SORCS1 NIN BMP2K DAG1 BTRC DTL DSG2 TAFA1 SHOC2 AS3MT SRGAP3 ADD3 NUP62 LEMD3 R3HDM1 SPTLC2 EVC2 HINFP ARMH3 INA FRMPD4 NUAK2 PRDM4 CASP3 HELZ EVI2A JARID2 PHLPP1 ADAM19 LARGE1 BIRC6 SP1 CLASP1 CPM FGF23 ZBTB40 INO80C TNIP1 VDAC2 JAZF1 CACNA1G DICER1 PLEKHH1 SH3PXD2A SCFD2 PDCD4 CELF2 FGF13 TFAP2B UEVLD GMDS AP2A2 UCHL5 COCH OMG CD109 SNX13 HLF DENND1B ITPK1 RNF224 IMP3 PLCL2 ITGB1 SMTN DNM3 ARHGAP10 TMTC1 TBC1D24 PDS5A MXI1 CUBN CEP83 PLXNA4 CMIP CDPF1 PLCL1 LPIN1 EMC7 DPYSL4 ZRANB3 WDR59 PPP3CA KPNA7 TMEM169 TTC29 WDR1 NFRKB XPNPEP1 PLPP3 PKD1 BBIP1 ASTN2 FAM204A APBB1IP CEP112 DENND4A PREX2 DMD DUSP28 GSTA3 RHBDL3 TOX FGD3 RNF208 FOXK1 LRRC10 COL4A2 TCF20 AUTS2 COBL SLC7A11 PTPN3 GCLM GALNT14 INPP5F POLR3H PITX2 LEPR GLRA1 DSCAML1 OTUD4 CA4 CPA5 KCNQ1 UBE4A SUFU SRI SGSM3 MGST2 IPO5 MGAT5B INTS7 JADE3 EYA1 NEURL1 PRKCE LRRC75A TOX2 RPS15A PIK3C2G MLLT10 HDAC7 RGS18 NLK NMRAL1 STMP1 PTPRE MAPT GRIN2A SLK MRPS18A SLC10A7 TTC27 BCAS3 FAM114A2 MID1 ABLIM1 ZNF827 PSMD12 RMI2 ASXL3 GOLGA5 GUF1 SLC25A3 VPS26B PDPR MRPL48 GPD2 PHACTR3 GAB1 DENND2B RGS13 IGSF11 ASMTL TERT ASB8 DNAJA3 XKR4 LIN52 CTBP1 NLRX1 MEIS2 ARHGEF17 SGPL1 DERL3 ACO2 RASGRP3 CASTOR2 VIT LPAR4 MUC6 LDAH
